Gene lists read by software from the paper's tables and supplementary files (Rummagene). Names were converted to human gene symbols, whatever the organism studied; row order is not kept.

Genes (10): CACNA1C CACNA1I CALHM1 CLCN3 ELFN1 GRIA1 GRIN2A INA NEURL1 SRR
Column: v1.xml-Table_1-Gene

Paper: PMC4332546
